Gene lists read by software from the paper's tables and supplementary files (Rummagene). Names were converted to human gene symbols, whatever the organism studied; row order is not kept.

Genes (5): CHRDL1, NOG, SFXN1, GREM2, SOST
Column: main.nxml--genetic_disorder
Caption: A summary of skeletal dysplasias caused my mutations in BMP antagonists is given in **Table 2**  Skeletal dysplasias caused by mutations in BMP antagonists. AD: autosomal dominant, AR: autosomal recessive, XLR: X-linked recessiveGREM2CHRDL1SOSTNOGBMPER

Genes (5): CHRDL1, GREM2, SOST, NOG, BMPER
Column: main.nxml--affected_gene

Paper: PMC8377005
